Paper: PMC7022583
Gene lists read by software from the paper's tables and supplementary files (Rummagene). Names were converted to human gene symbols, whatever the organism studied; row order is not kept.

Column: pharmaceutics-12-00025.nxml--Formula
Caption: avoids the use of toxic organic solvents, such as acetone, dichloromethane, and chloroform [26]. **Table 2**  LeciPlex particle size, polydispersity index, zeta potential, and drug encapsulation efficiency of different formulationsF1F2F3F4F5F6F7F8F9F10
Genes (8): F8 F7 F3 F10 F2 ATP5PF F9 F5
